Paper: PMC3350021
Gene lists read by software from the paper's tables and supplementary files (Rummagene). Names were converted to human gene symbols, whatever the organism studied; row order is not kept.

Column: CRIM.PEDIATRICS2011-262641.nxml--Unnamed_0
Caption: although cases of X-linked inheritance (CXORF5) and autosomal dominant inheritance (TTC21B) have been described (**Table 1**)  Molecular genetics of Joubert's syndrome (adapted from Parisi) [7]INPP5ETMEM216AHI1NPHP1CEP290TMEM67RPGRIP1LARL13BCC2D2ACXORF5TTC21BKIF7TCTN1
Genes (11): AHI1 ARL13B CC2D2A CEP290 INPP5E KIF7 NPHP1 OFD1 RPGRIP1L TCTN1 TMEM67

Column: CRIM.PEDIATRICS2011-262641.nxml--Gene_symbol
Genes (12): AHI1 ARL13B CC2D2A CEP290 INPP5E KIF7 NPHP1 RPGRIP1L TCTN1 TMEM216 TMEM67 TTC21B
